Paper: PMC6075733
Source: Rummagene, which extracts columns of genes from supplementary tables. Genes are given as human symbols even where the study used another organism, and not in the table's order.

Column: NIHMS958988-supplement-3.xlsx-Table_S2_Pathway_Genes-Hugo_Symbol
Genes (86): KDM5B, KDM6A, MOB1B, CREBBP, PIK3R1, ARID1B, DPF3, SIRT1, SMARCD3, SMARCE1, PIK3CA, ARID1A, HIF1A, KAT2B, EGLN1, KMT2A, MST1, STK3, KDM8, EZH1, CUL3, KDM7A, SAV1, EHMT1, EZH2, MTOR, KDM3A, KDM1A, DPF2, EHMT2, SETD2, SMARCB1, SMARCD2, KDM4D, RBX1, ARID2, SMARCC1, KDM4A, ELOC, BCL11B, INPP4B, KMT2E, BAP1, FRMD6, SMYD4, ACTL6A, SMARCA2, SMARCD1, EPAS1, KDM5C, KDM4E, KDM1B, SMARCC2, TSC2, KDM5D, NF2, LATS1, BCL7A, NFE2L2, KDM2B, PBRM1, BRD7, EGLN2, VHL, BCL7C, KEAP1, STK11, ELOB, ACTB, EP300, TSC1, DOT1L, CUL2, KMT2C, KDM4B, KDM5A, SMARCA4, KAT2A, FH, WWC1, KDM3B, KDM6B, ASXL1, PTEN, LATS2, KDM2A

Column: NIHMS958988-supplement-4.xlsx-Table_S3_Metabolic_Genes-Gene_Name
Genes (183): SDHD, PHGDH, PDP1, LDHB, SDSL, RPIA, PYGL, HK2, ACLY, SHMT2, NDUFS3, ATP5MF, UQCRH, NDUFV3, ME2, SHMT1, GPT, CYC1, LDHD, ATP5MC3, NDUFB7, RPE, COX8A, ALDOC, ACO2, NDUFS5, PGK2, IDH1, SUCLG1, SUCLA2, ATP5MG, PRKAA2, SDHC, NDUFA2, ACACA, UQCRC1, PGLS, CS, NDUFA5, NDUFB4, PGD, PGM1, SDHAF2, PRKAA1, PFKFB3, NDUFA10, ATP5F1A, NDUFB8, UQCRFS1, TALDO1, ENOSF1, FH, ENO2, NDUFS7, ENOPH1, COX7B, CYCS, PRKAG1, NDUFS6, NDUFB5, NDUFA1, NDUFAB1, PGK1, UQCR10, NDUFB9, ATP5PD, COX7A2L, TKTL1, ENO3, PYGB, ATP5F1B, NDUFC1, PGAM4, ATP5MC1, TKT, PFKP, SDS, PDK2, PYGM, GSK3A, PGM3, ATP5MC2, PGAM5, ACO1, GYS2, LDHA, PFKM, PSAT1, PDPR, GAPDH, NDUFA9, OGDH, ENO1, GPT2, SUCLG2, PFKFB1, COX7A2, PDK4, SDHAF1, PDP2, G6PD, PKLR, NDUFS4, NDUFB2, NNT, GPI, FASN, ATP5ME, NDUFA7, PDK3, NDUFB6, COX7A1, AGL, MDH1, DMAC2L, COX6C, PGAM1, ATP5IF1, NDUFS1, NDUFC2, COXFA4, PRKAG3, PDK1, COX6B1, ALDOA, PKM, UQCRB, COX6A2, UQCR11, TPI1, IDH2, SDHB, ATP5PO, PRKAB1, ACACB, GOT1, COX7C, TTC19, NDUFV1, PRKAB2, TKTL2, NDUFS8, PRKAG2, SDHA, MDH2, PGM2L1, UQCRC2, NDUFB3, PGM5, ATP5F1D, PFKL, PGAM2, NDUFB10, NDUFA8, GBE1, PFKFB2, COX6A1, PSPH, GOT2, PGM2, ME3, COX5B, COX5A, NDUFA6, NDUFV2, HK1, HK3, COX4I1, GDE1, LDHC, NDUFS2, NDUFA12, ATP5F1E, GSK3B, PC, ATP5F1C, PFKFB4, ATP5PB, NDUFA3, ALDOB, GYS1, NDUFB1, ME1

Column: NIHMS958988-supplement-6.pdf-12-VHL; NIHMS958988-supplement-1.pdf-1-VHL
Caption: 70 type 2 PRCC, 34 unclassified PRCC, and 10 CpG island methylator phenotype-associated (CIMP)-RCC (**Table S1**)
Genes (15): NF2, MTOR, NFE2L2, BAP1, PIK3CA, KDM5C, KDM6A, TP53, SETD2, SMARCB1, PBRM1, MET, PTEN, STAG2, FAT1

Column: NIHMS958988-supplement-6.pdf-13-Unnamed_0; NIHMS958988-supplement-6.pdf-13-Unnamed_4; NIHMS958988-supplement-6.pdf-13-Unnamed_8; NIHMS958988-supplement-1.pdf-2-Unnamed_0; NIHMS958988-supplement-1.pdf-2-Unnamed_4; and 1 more
Caption: 70 type 2 PRCC, 34 unclassified PRCC, and 10 CpG island methylator phenotype-associated (CIMP)-RCC (**Table S1**)
Genes (16): NF2, STAG2, KDM5C, SMARCB1, TP53, PIK3CA, BAP1, SETD2, VHL, MTOR, PBRM1, PTEN, MET, KDM6A, FAT1, NFE2L2

Column: NIHMS958988-supplement-6.pdf-15-Unnamed_0; NIHMS958988-supplement-1.pdf-4-Unnamed_0
Caption: 70 type 2 PRCC, 34 unclassified PRCC, and 10 CpG island methylator phenotype-associated (CIMP)-RCC (**Table S1**)
Genes (9): NF2, WWC1, STK3, FRMD6, SAV1, LATS1, MST1, LATS2, MOB1B

Column: NIHMS958988-supplement-6.pdf-16-Unnamed_0; NIHMS958988-supplement-1.pdf-5-Unnamed_0
Caption: 70 type 2 PRCC, 34 unclassified PRCC, and 10 CpG island methylator phenotype-associated (CIMP)-RCC (**Table S1**)
Genes (5): NFE2L2, SIRT1, FH, CUL3, KEAP1

Column: NIHMS958988-supplement-6.pdf-17-Unnamed_0; NIHMS958988-supplement-1.pdf-6-Unnamed_0
Caption: 70 type 2 PRCC, 34 unclassified PRCC, and 10 CpG island methylator phenotype-associated (CIMP)-RCC (**Table S1**)
Genes (8): INPP4B, MTOR, TSC1, TSC2, PIK3R1, PIK3CA, STK11, PTEN

Column: NIHMS958988-supplement-5.xlsx-Table_S4_Immune_Gene_Signatures-Unnamed_4
Genes (37): CDC14A, CHI3L2, FOXP3, PTPN22, IL5RA, CD27, ADCY7, PMCH, DUSP2, IL3RA, CD209, IFNG, RRAD, BCAR1, CD1B, CD3D, IL17A, CD274, CSF3R, CD8A, SLC22A3, SLC35D2, SPON2, MZB1, ARHGAP15, MS4A1, TRA, CXCL1, TRD, KLRF1, LRRC25, ICOS, PRG2, SCML4, MARCO, CCL1, JCHAIN

Column: NIHMS958988-supplement-5.xlsx-Table_S4_Immune_Gene_Signatures-Unnamed_5
Genes (34): CD3E, ALOX5AP, BCL10, SIGLEC9, CD3G, CCL17, GAGE2C, USP9Y, TARP, CXCL8, IL17RA, AHI1, BTLA, BCL2, KLRK1, TCL1A, CYP4F3, VASH1, XCL1, CD8B, EBI3, ADGRG1, CTSG, CST7, CXCL13, CXCL5, IL2RG, KIR2DL3, PLCB2, LTA, IDO1, GNLY, ADGRE1, LRBA

Column: NIHMS958988-supplement-5.xlsx-Table_S4_Immune_Gene_Signatures-Unnamed_6
Genes (36): CD28, TRAPPC9, SASH3, ITM2A, CD8A, FGD2, APBB2, HSD11B1, SLC18A2, HLA-DOB, IGH, FASLG, KCNH2, TNFRSF17, AMPD3, SPOCK2, EZR, F13A1, IDO1, PCNX1, BLK, CD79A, CACNB3, S100A8, ZNF747, RORC, GZMB, PTGIS, CXCL2, PF4, CLEC4A, SIGLEC7, SCG5, CST7, CTSW, CHGB

Column: NIHMS958988-supplement-5.xlsx-Table_S4_Immune_Gene_Signatures-Unnamed_7
Genes (34): CCR3, CXCR1, CXCR6, DOK5, PRR5, CD68, TRAT1, MMP12, HLA-DOA, FCGBP, KIR3DS1, PIM2, KLRB1, SIDT2, SULT1C2, XCL1, FCRL5, CPA3, GDPD5, ARHGAP25, PNOC, CARD11, GZMK, CTLA4, FOXJ1, FAM111A, ATM, GFI1, GATA3, BTK, APOC1, MYO7A, CCL13, LAMP3

Column: NIHMS958988-supplement-5.xlsx-Table_S4_Immune_Gene_Signatures-Unnamed_8
Genes (31): PDCD1, GPR171, ITGAX, FMNL1, CXCR2, XCL2, SF1, CACNA2D2, CD19, GALC, CDK5R1, IL12RB2, CTSK, SLAMF1, S100B, TPSB2, KLRK1, FOXP1, POU2AF1, APOE, GIPC1, CCL22, CD247, TIFAB, EVI5, KIR3DL1, OAS3, PHF10, PRKCQ, FABP4, CD160

Column: NIHMS958988-supplement-5.xlsx-Table_S4_Immune_Gene_Signatures-Unnamed_9
Genes (33): LIME1, COLEC12, MS4A2, ADRB2, IL26, GIMAP5, KLF12, DUSP4, APOD, NKG7, TKTL1, NUP107, ZNF831, GNAS, MME, LAG3, CD79A, PPFIBP2, USP6NL, CLEC10A, CD3D, ARHGAP15, BCL11B, ADAP2, TAGAP, CD19, CCL5, FEZ1, ST8SIA1, MEFV, TTC38, DCANP1, CD38

Column: NIHMS958988-supplement-5.xlsx-Table_S4_Immune_Gene_Signatures-Unnamed_10
Genes (28): TPSAB1, HAVCR2, FCGR3B, KLRC4, SYT17, CD2, SH2D1A, PDCD1, CD79A, C3AR1, ZBTB32, PMEPA1, CPSF2, SEC24C, ARHGAP8, GZMH, NPR1, PLA2G6, MB, CD3E, ARRB2, CR2, SLC30A5, ST3GAL1, PRKCA, PTPRCAP, SRGN, PCOLCE2

Column: NIHMS958988-supplement-5.xlsx-Table_S4_Immune_Gene_Signatures-Unnamed_11
Genes (31): CSF1R, MAP4K1, CCL5, IGL, GZMM, INPP4B, MS4A6A, ELAPOR1, CCR7, DYSF, CHIT1, TBC1D10C, CLC, MADD, IL21R, FCRL2, SGMS1, UBR5, IGK, SLCO3A1, PDCD1LG2, KLRD1, GATA2, FLI1, CD38, CD3G, NEIL3, CTLA4, LCK, NAP1L4, B2M

Column: NIHMS958988-supplement-5.xlsx-Table_S4_Immune_Gene_Signatures-Unnamed_12
Genes (30): TBC1D5, ITK, BLK, MCM3AP, SLC16A7, JCHAIN, CASP8, BATF, KIR3DL2, LPCAT4, KLHL6, PSTPIP1, GSTA4, CD4, CXCR6, IL2RB, PTGDS, CD33, ZBTB16, HDC, BTK, PVALB, CSF2, KCNJ15, IL10, THBS1, CTNS, NIPAL4, NUGGC, CEP85L

Column: NIHMS958988-supplement-5.xlsx-Table_S4_Immune_Gene_Signatures-Unnamed_13
Genes (28): ELANE, CTLA4, DDX17, CHUK, CORO1A, MEI1, TBXA2R, ASF1A, H1-2, GUCA1A, KIR3DL3, ANOS1, NCOR2, GNLY, MPPED1, LAT2, TNFRSF17, KMT2A, FCAR, PHEX, KLRB1, LY9, SRSF7, C1QB, ICA1, RUBCNL, RUNX3, TNF

Column: NIHMS958988-supplement-5.xlsx-Table_S4_Immune_Gene_Signatures-Unnamed_14
Genes (31): KIR2DS5, TGFB1, CD79B, SP140, KLRC1, CYSLTR2, FRYL, APBA2, TSHR, ITM2A, WEE1, LCK, APOL3, C1QC, MUC3B, ACAP1, RAC2, NTN3, PCM1, CSK, CD5, CD70, CDC5L, SMAD2, COCH, CLEC5A, AKT3, CEACAM3, CARD9, VWA5A, C1orf54

Column: NIHMS958988-supplement-5.xlsx-Table_S4_Immune_Gene_Signatures-Unnamed_15
Genes (26): ENAH, CENPF, CD1E, C3AR1, FPR2, DPP4, PAX5, SH2D1A, PMAIP1, RORA, FCRL3, SIT1, CXCL8, C1QA, HRH4, EWSR1, IL12A, HEY1, CD8A, CORO1A, OSBPL10, CMA1, LIME1, HAUS3, SRSF10, GPC4

Column: NIHMS958988-supplement-5.xlsx-Table_S4_Immune_Gene_Signatures-Unnamed_16
Genes (29): FUT5, TBCD, HPGDS, RNASE2, TOX, CTSS, POU2AF1, YME1L1, CD6, FCER2, PIK3CD, ME1, LYN, ANK1, CASP1, C1orf21, S100A10, APBA2, SLC2A5, ICOS, EGFL6, GTF3C1, HLA-C, ABCG2, PTGS2, LEPROTL1, TIGIT, PHC3, FOXP3

Column: NIHMS958988-supplement-5.xlsx-Table_S4_Immune_Gene_Signatures-Unnamed_17
Genes (28): MAPK1, CCL2, MLPH, IL6ST, GADD45A, FCRL2, IGLL5, NFATC3, CD1A, CD300LF, SIGIRR, CXCR5, TRA, LAX1, FYB1, LPXN, ADCY1, CD96, CTLA4, BST2, NFATC4, FGF18, BEND4, DNASE2B, KIR2DS1, LCK, CAT, TNFRSF17

Column: NIHMS958988-supplement-5.xlsx-Table_S4_Immune_Gene_Signatures-Unnamed_18
Genes (23): IRF8, SP140, CD247, RPA1, CCL7, FYN, PRKCB, CCL5, CXCL9, S1PR5, SIRPG, ADCYAP1, DUSP5, CXCR5, LTK, ZFP36L2, CCL4L2, MEF2C, PPARG, NCALD, MRC2, ABCB4, SLC7A10

Column: NIHMS958988-supplement-5.xlsx-Table_S4_Immune_Gene_Signatures-Unnamed_19
Genes (25): RAP1GAP, FN1, JCHAIN, BLNK, CD247, CD6, STAT4, SYNJ1, UBE2L3, MNDA, TBX21, SIGLEC6, DUSP2, KAT6A, GLDC, LAIR2, LRP8, GATA3, SCIMP, SMAD1, CD19, TIMM8A, GIMAP5, CCRL2, CRTAM

Column: NIHMS958988-supplement-5.xlsx-Table_S4_Immune_Gene_Signatures-Unnamed_20
Genes (26): SLC7A8, GZMA, SEL1L3, TRA, ANP32B, FCRLA, GSTZ1, PSMD4, ATF7IP, GM2A, GRAP2, IL22, CALB2, SBK1, POMT1, GMFG, THBS4, NCKAP1L, SNRPD1, TSPAN32, ZEB1, CD163, SLA2, GLDC, MNDA, TESPA1

Column: NIHMS958988-supplement-5.xlsx-Table_S4_Immune_Gene_Signatures-Unnamed_21
Genes (24): ZNF609, CD3E, PRX, SELPLG, MRTFB, SLC24A3, NFAM1, CCR2, GSTT1, KLRG1, CD33, PTGDR2, MICAL2, MEF2C, DGKI, GBP2, SCARB2, CD38, AOAH, BLK, DDX50, ITK, REPS1, HLA-DMA

Column: NIHMS958988-supplement-5.xlsx-Table_S4_Immune_Gene_Signatures-Unnamed_22
Genes (22): WDFY4, KLRG1, BCAT1, PSPC1, KIT, CD48, PTPN13, CD40LG, EML6, FGL2, NFATC2, PDXK, FCRL1, DHFR, CD96, CCL4, SKAP1, PRF1, KBTBD11, HLA-DMB, BORA, ZNF205

Column: NIHMS958988-supplement-5.xlsx-Table_S4_Immune_Gene_Signatures-Unnamed_23
Genes (22): SH2D1A, CD84, RAI14, HLA-DOA, PPP2R5C, TAL1, WDHD1, ABHD2, GGT1, APBB2, FCRLA, CD52, FZD2, TIAM1, PIK3CD, PASK, MS4A1, CD38, GZMH, EVI2B, THUMPD1, NMT2

Column: NIHMS958988-supplement-5.xlsx-Table_S4_Immune_Gene_Signatures-Unnamed_24
Genes (22): SLAMF7, BIRC5, SLC25A12, CSF2RB, CNR2, HNRNPH1, IRAG2, TFEC, SPIB, PLCG2, VAMP2, LRRN3, MYBL1, HLA-DOB, ZNF528, MSR1, CD53, CD5, KCNK5, TIPARP, CSF1R, ABCC4

Column: NIHMS958988-supplement-5.xlsx-Table_S4_Immune_Gene_Signatures-Unnamed_25
Genes (22): HS3ST2, ATF2, LDLRAD4, HLA-DPA1, MAPRE3, IRF4, ZNF91, GZMK, GNG7, CYBB, BANK1, SLC39A14, CD3E, PLEKHA1, TACC3, CD84, COL8A2, SMPD3, BTK, STX16, PPM1H, SYNGR3

Column: NIHMS958988-supplement-5.xlsx-Table_S4_Immune_Gene_Signatures-Unnamed_26
Genes (21): CYLD, ATP9A, CD2, ZNF764, PIK3CG, HLA-DMB, HLA-DPB1, LAX1, RASGRP1, PRKCB, CH25H, CD163, BCL2, ZNF22, MAOB, SAMSN1, MYO15B, CD28, TNFRSF13B, CD86, HELLS

Column: NIHMS958988-supplement-5.xlsx-Table_S4_Immune_Gene_Signatures-Unnamed_27
Genes (19): HPGD, APOE, CD3D, TGIF1, SLCO2B1, GIMAP4, HLA-DQA1, KANK2, LAT, CD72, LMAN2L, SNRPN, BTG3, PTPRC, MYO6, TMC6, LIMA1, CD8A, GOLGA8A

Column: NIHMS958988-supplement-5.xlsx-Table_S4_Immune_Gene_Signatures-Unnamed_28
Genes (19): HLA-DQA2, SYK, SIRPG, SAV1, GPR174, OSBP2, IRF8, CDC25C, SLC26A6, CXCR3, DNAJB1, TRAF3IP3, CHI3L1, HLA-DPA1, ATL2, SCG2, RRP12, ADGRE5, MICAL3

Column: NIHMS958988-supplement-5.xlsx-Table_S4_Immune_Gene_Signatures-Unnamed_29
Genes (20): NEFL, BCL11A, BLVRB, SPN, HLA-DPB1, SLAMF6, CD101, HLA-DQB1, PTGS1, LIMA1, SCML4, NCKAP1L, HBEGF, TEC, ATG7, CDC7, ADA2, THADA, FLT3LG, PLEKHF2

Column: NIHMS958988-supplement-5.xlsx-Table_S4_Immune_Gene_Signatures-Unnamed_30
Genes (20): CDKN2AIP, UPP1, IL10RA, FZR1, POLR2J2, HLA-DRA, CORO1A, BACH2, SGCB, MAGEH1, BTLA, CD84, GATA3, STAG3, HLA-DQB2, IL2RG, CEACAM8, VAV3, HES1, NUDT9

Column: NIHMS958988-supplement-5.xlsx-Table_S4_Immune_Gene_Signatures-Unnamed_31
Genes (17): NCOR2, MPO, PDLIM4, PREP, RNF213, HHEX, UBASH3A, AQP3, RCOR3, IGL, TSC22D3, CD8A, CPVL, B3GAT1, HLA-DRA, HLA-DMB, FDX1

Column: NIHMS958988-supplement-5.xlsx-Table_S4_Immune_Gene_Signatures-Unnamed_32
Genes (15): MS4A4A, INPP5D, NR0B1, SLAMF1, MAPKAPK5, GZMK, HLA-DRB1, CSF1R, MAF, CCR9, HLA-DMA, TRPV6, EPN2, DCSTAMP, TBCC

Column: NIHMS958988-supplement-5.xlsx-Table_S4_Immune_Gene_Signatures-Unnamed_33
Genes (15): RBM3, QRSL1, ACVR2B, SH3TC1, CD74, PLAC8, LDB3, SGMS1, CTSC, GPR171, HLA-DRB3, TACSTD2, TRMO, PYHIN1, WDR11

Column: NIHMS958988-supplement-5.xlsx-Table_S4_Immune_Gene_Signatures-Unnamed_34
Genes (16): CD27, CTSS, DTNB, HLA-DRB4, IFT38, H4C12, SIAH1, EMP1, CD1C, ABT1, SAMSN1, ADARB1, CCL5, FYB1, SSU72, ZNF831

Column: NIHMS958988-supplement-5.xlsx-Table_S4_Immune_Gene_Signatures-Unnamed_35
Genes (14): STK39, PTPRCAP, CXCR4, PPP4R3A, CD247, HLA-DQA1, MPEG1, CD19, CYBB, HLA-DRB5, TRAT1, TMEM259, DOCK9, ACACB

Column: NIHMS958988-supplement-5.xlsx-Table_S4_Immune_Gene_Signatures-Unnamed_36
Genes (12): CAMLG, GZMA, IKBKB, SYNGR2, HSPA1L, TCTN2, CD68, TNFRSF1B, LTB, CYBB, SCN3A, TBC1D10C

Column: NIHMS958988-supplement-5.xlsx-Table_S4_Immune_Gene_Signatures-Unnamed_37
Genes (11): CREBZF, PPP1R2, SLC15A2, DAPK1, CXCR6, TINAGL1, LEF1, TBX21, IKBKG, IL2RG, ARHGAP25

Column: NIHMS958988-supplement-5.xlsx-Table_S4_Immune_Gene_Signatures-Unnamed_38
Genes (11): ARHGAP30, DOCK2, INPP5D, LY9, CEP68, PTPN7, TLE5, ZNF532, MRPL27, IGFBP5, HCLS1

Column: NIHMS958988-supplement-5.xlsx-Table_S4_Immune_Gene_Signatures-Unnamed_39
Genes (11): IL7R, ALDH1B1, CCL5, LRIG1, KLF9, TRIM56, TXK, EVI2A, ACAP1, ITK, CARD11

Column: NIHMS958988-supplement-5.xlsx-Table_S4_Immune_Gene_Signatures-Unnamed_40
Genes (11): LAT, MEF2C, SLC7A6, PLAAT4, NKG7, SIT1, CD53, EVI2B, MS4A6A, NCR1, PRF1

Column: NIHMS958988-supplement-5.xlsx-Table_S4_Immune_Gene_Signatures-Unnamed_41
Genes (8): DPP4, PRF1, FCER1G, TIGIT, PARVG, LCK, FYB1, INPPL1

Column: NIHMS958988-supplement-5.xlsx-Table_S4_Immune_Gene_Signatures-Unnamed_42
Genes (8): TRA, LCP2, NFKBIE, LCK, FCGR1A, CD48, GPR65, MAP3K1

Column: NIHMS958988-supplement-5.xlsx-Table_S4_Immune_Gene_Signatures-Unnamed_43
Genes (8): SIRPG, MALT1, FCGR2A, APBA2, CD3D, TASL, SAMD3, JUP

Column: NIHMS958988-supplement-5.xlsx-Table_S4_Immune_Gene_Signatures-Unnamed_44
Genes (8): EGR1, FCGR2B, CD27, MAP3K7, CD3G, CD247, SPOCK2, IL12RB1

Column: NIHMS958988-supplement-5.xlsx-Table_S4_Immune_Gene_Signatures-Unnamed_45
Genes (8): MLLT3, FCRL2, GZMA, FAM78A, MAPK1, ZAP70, FCGR3A, SLA2

Column: NIHMS958988-supplement-5.xlsx-Table_S4_Immune_Gene_Signatures-Unnamed_46
Genes (8): ITK, KLRK1, PCSK5, TBC1D1, FGD2, FGL2, SELL, NCK1

Column: NIHMS958988-supplement-5.xlsx-Table_S4_Immune_Gene_Signatures-Unnamed_47
Genes (7): NFKB1, C16orf54, FGR, CD96, SELPLG, BCL11B, ANKH

Column: NIHMS958988-supplement-5.xlsx-Table_S4_Immune_Gene_Signatures-Unnamed_48
Genes (8): NFKBIA, CD6, CD37, SH2D1A, FLI1, CD2, VIPR1, TRIO

Column: NIHMS958988-supplement-5.xlsx-Table_S4_Immune_Gene_Signatures-Unnamed_49
Genes (8): RUNX2, PRKCB, HCLS1, RGS13, PAG1, CD5, CD48, FMNL1

Column: NIHMS958988-supplement-5.xlsx-Table_S4_Immune_Gene_Signatures-Unnamed_50
Genes (8): PAK1, SLA, WAS, S1PR4, FNBP1, CD3E, GALT, SSPN

Column: NIHMS958988-supplement-5.xlsx-Table_S4_Immune_Gene_Signatures-Unnamed_51
Genes (7): FYB1, CD2, ITGA6, NCF4, LCP2, PAK2, ATG4A

Column: NIHMS958988-supplement-5.xlsx-Table_S4_Immune_Gene_Signatures-Unnamed_52
Genes (7): CD3D, GIMAP4, SRGN, C11orf24, OLAH, ITGB2, PDPK1

Column: NIHMS958988-supplement-5.xlsx-Table_S4_Immune_Gene_Signatures-Unnamed_53
Genes (7): PTPRC, FERMT3, CD3G, PRKCE, CXCR3, PIK3CA, GNPTAB

Column: NIHMS958988-supplement-5.xlsx-Table_S4_Immune_Gene_Signatures-Unnamed_54
Genes (6): RALGPS2, GPNMB, PIK3CB, SLAMF6, SPI1, DNASE1L3

Column: NIHMS958988-supplement-5.xlsx-Table_S4_Immune_Gene_Signatures-Unnamed_55
Genes (6): AIM2, HCK, MYO1F, CAMK4, IL2RG, PIK3CD

Column: NIHMS958988-supplement-5.xlsx-Table_S4_Immune_Gene_Signatures-Unnamed_56
Genes (6): HCLS1, PIK3AP1, DNAJB1, UBASH3A, CYTH4, PIK3R1

Column: NIHMS958988-supplement-5.xlsx-Table_S4_Immune_Gene_Signatures-Unnamed_57
Genes (6): PIK3R2, SLAMF1, HLA-DMA, TIPE2, BACE2, KLRC4

Column: NIHMS958988-supplement-5.xlsx-Table_S4_Immune_Gene_Signatures-Unnamed_58
Genes (6): COPS3, TNFSF8, PYHIN1, PLCG1, HLA-DRB1, AIF1

Column: NIHMS958988-supplement-5.xlsx-Table_S4_Immune_Gene_Signatures-Unnamed_59
Genes (6): NSG1, ARHGAP45, CD22, PLCG2, CD27, LST1

Column: NIHMS958988-supplement-5.xlsx-Table_S4_Immune_Gene_Signatures-Unnamed_60
Genes (6): SATB1, PRKCQ, FCRL5, TRAT1, SNX20, IFI16

Column: NIHMS958988-supplement-5.xlsx-Table_S4_Immune_Gene_Signatures-Unnamed_61
Genes (6): JADE3, GZMK, IFI30, GZMA, BTK, PRKD2

Column: NIHMS958988-supplement-5.xlsx-Table_S4_Immune_Gene_Signatures-Unnamed_62
Genes (5): TBX21, LCP2, IKZF1, IL18R1, PSEN1

Column: NIHMS958988-supplement-5.xlsx-Table_S4_Immune_Gene_Signatures-Unnamed_63
Genes (5): PTPRC, PSEN2, PTPN7, IL10RA, IFITM1

Column: NIHMS958988-supplement-5.xlsx-Table_S4_Immune_Gene_Signatures-Unnamed_64
Genes (6): EVI2B, IL18, POLD4, PTEN, CCL5, LYAR

Column: NIHMS958988-supplement-5.xlsx-Table_S4_Immune_Gene_Signatures-Unnamed_65
Genes (6): PTPN22, NKG7, TSPAN33, CISH, IL7R, NCKAP1L

Column: NIHMS958988-supplement-5.xlsx-Table_S4_Immune_Gene_Signatures-Unnamed_66
Genes (6): EPHX1, PTPRC, CD53, PRSS1, PRF1, ITGB2

Column: NIHMS958988-supplement-5.xlsx-Table_S4_Immune_Gene_Signatures-Unnamed_67
Genes (6): PRKCI, CD48, RBCK1, LAIR1, PLEK, PEA15

Column: NIHMS958988-supplement-5.xlsx-Table_S4_Immune_Gene_Signatures-Unnamed_68
Genes (6): LAPTM5, CNR2, SAMD3, BIN2, CD4, RELA

Column: NIHMS958988-supplement-5.xlsx-Table_S4_Immune_Gene_Signatures-Unnamed_69
Genes (6): LCP1, IFNGR2, SASH3, RIPK2, TRAT1, CD3G

Column: NIHMS958988-supplement-5.xlsx-Table_S4_Immune_Gene_Signatures-Unnamed_70
Genes (6): RNF31, LCP2, ZAP70, TSPAN31, IL10RA, SORL1

Column: NIHMS958988-supplement-5.xlsx-Table_S4_Immune_Gene_Signatures-Unnamed_71
Genes (6): LHFPL2, RPS27A, PCCA, KLRK1, CD3D, DOCK2

Column: NIHMS958988-supplement-5.xlsx-Table_S4_Immune_Gene_Signatures-Unnamed_72
Genes (6): SKAP1, PIK3IP1, ANXA4, FYB1, LILRB4, C16orf54

Column: NIHMS958988-supplement-5.xlsx-Table_S4_Immune_Gene_Signatures-Unnamed_73
Genes (6): TAB2, PCYT2, RAP1GAP2, IKZF1, IRAG2, CD6

Column: NIHMS958988-supplement-5.xlsx-Table_S4_Immune_Gene_Signatures-Unnamed_74
Genes (6): CCR5, MYBL2, CCND2, PRKCB, LST1, TRA

Column: NIHMS958988-supplement-5.xlsx-Table_S4_Immune_Gene_Signatures-Unnamed_75
Genes (5): S1PR4, CTSW, CD72, SPN, LY86

Column: NIHMS958988-supplement-5.xlsx-Table_S4_Immune_Gene_Signatures-Unnamed_76
Genes (6): LINS1, EOMES, CIITA, LYN, ARHGAP9, THEMIS

Column: NIHMS958988-supplement-5.xlsx-Table_S4_Immune_Gene_Signatures-Unnamed_77
Genes (6): ITK, THEMIS, THY1, LYZ, LILRB1, PMEPA1

Column: NIHMS958988-supplement-5.xlsx-Table_S4_Immune_Gene_Signatures-Unnamed_78
Genes (6): NCOR2, CR1, DISC1, MERTK, FASLG, LILRB4

Column: NIHMS958988-supplement-5.xlsx-Table_S4_Immune_Gene_Signatures-Unnamed_79
Genes (6): MNDA, FCER1G, ITPR1, STAT4, TRAF6, JAML

Column: NIHMS958988-supplement-5.xlsx-Table_S4_Immune_Gene_Signatures-Unnamed_80
Genes (6): MPP1, IFI27, TRAT1, MAN1C1, SLC7A7, JAK3

Column: NIHMS958988-supplement-5.xlsx-Table_S4_Immune_Gene_Signatures-Unnamed_81
Genes (5): PLA2G2D, MSN, HLA-DOA, LAIR1, ITM2A

Column: NIHMS958988-supplement-5.xlsx-Table_S4_Immune_Gene_Signatures-Unnamed_82
Genes (5): MYO1F, CDKN2A, MAP7D1, LTA, HAVCR2

Column: NIHMS958988-supplement-5.xlsx-Table_S4_Immune_Gene_Signatures-Unnamed_83
Genes (6): LAPTM5, ZNF207, NCF2, CD7, TXK, TCF7

Column: NIHMS958988-supplement-5.xlsx-Table_S4_Immune_Gene_Signatures-Unnamed_84
Genes (6): NCKAP1L, CD52, TOMM40, UBA52, SYT17, CD86

Column: NIHMS958988-supplement-5.xlsx-Table_S4_Immune_Gene_Signatures-Unnamed_85
Genes (6): NPC2, GZMM, UBB, PKM, PIK3R5, EVI5L

Column: NIHMS958988-supplement-5.xlsx-Table_S4_Immune_Gene_Signatures-Unnamed_86
Genes (6): TUBB6, NPL, LAT, GAB3, UBC, SYT1

Column: NIHMS958988-supplement-5.xlsx-Table_S4_Immune_Gene_Signatures-Unnamed_87
Genes (5): NAP1L5, RASAL3, OSBPL3, DDR1, UBE2N

Column: NIHMS958988-supplement-5.xlsx-Table_S4_Immune_Gene_Signatures-Unnamed_89
Genes (5): CHD7, KLHL6, PLCG2, LPAR6, VASP

Column: NIHMS958988-supplement-5.xlsx-Table_S4_Immune_Gene_Signatures-Unnamed_90
Genes (5): APBB1IP, WAS, PLEK, MATN2, APOBEC3B

Column: NIHMS958988-supplement-5.xlsx-Table_S4_Immune_Gene_Signatures-Unnamed_91
Genes (5): ZAP70, NIBAN3, PTPRC, SLA, NR4A2
